Paper: PMC11766155
Gene lists read by software from the paper's tables and supplementary files (Rummagene). Names were converted to human gene symbols, whatever the organism studied; row order is not kept.

Column: jcm-14-00585.nxml-Table_2-SOT_Parameter
Genes (7): C2, C3, C4A, C5, C6, COMP, GRHL3
